Paper: PMC8183937
Gene lists read by software from the paper's tables and supplementary files (Rummagene). Names were converted to human gene symbols, whatever the organism studied; row order is not kept.

Column: JCLA-35-e23787.nxml--Gene_ID
Caption: After analyzing 3**1**  Differentially expressed genes in sHPT tissuesCYR61SIP2‐28GSNHU‐K5CIDEANBL1NFIB
Genes (5): CCN1 CIDEA GSN NBL1 NFIB
